Paper: PMC7987846
Gene lists read by software from the paper's tables and supplementary files (Rummagene). Names were converted to human gene symbols, whatever the organism studied; row order is not kept.

Column: v1.xml-Table_3-Gene
Genes (10): AHR SLCO4A1 ABCC3 SLC6A4 ABCC5 ABCG2 SLC29A1 SLCO2B1 SLC22A5 SLC28A1
